Paper: PMC11171025
Source: Rummagene, which extracts columns of genes from supplementary tables. Genes are given as human symbols even where the study used another organism, and not in the table's order.

Column: animals-14-01707.nxml-Table_3-Gene_Name_Abbreviation
Genes (16): VWF ITGA9 LBP MET ARF1 SLC7A5 EP300 SESN1 BIRC2 RET PTGER4 PLG BIRC3 CDC42 PIK3CA CASP3
